Paper: PMC5471111
Source: Rummagene, which extracts columns of genes from supplementary tables. Genes are given as human symbols even where the study used another organism, and not in the table's order.

Column: v1.xml-Table_1-Gene
Genes (45): ACO2, AOAH, ATP5MK, B4GALT3, CISD3, CLEC16A, CLK3, DYNC1H1, F12, GRB7, GSDMB, HIBADH, HLA-DQA1, HLA-DQB1, HLA-DRB1, HSPA1B, IKZF3, IL18R1, IL18RAP, IL36R, LIMS1, LTA, MED24, MICB, NEU1, NR1D1, ORMDL3, P2RY12, P2RY13, P2RY14, PGAP3, REEP3, SAFB, SLC44A4, SMAD3, SOCS1, STARD3, TAP1, TAP2, TINF2, TLR1, TOP2A, TSLP, ZNF707, ZPBP2
